Paper: PMC6135805 (part 2 of 4)
Source: Rummagene, which extracts columns of genes from supplementary tables. Genes are given as human symbols even where the study used another organism, and not in the table's order.

Column: 41467_2018_5853_MOESM4_ESM.xlsx-2_558_DEG-Unnamed_44
Caption: were aligned, normalized, and analyzed with standard statistical methods. We found a total of **2**  Supplementary Data 1
Genes (28): RPL7A, RPP25, RPS11, RPS13, RPS19BP1, RPS21, RPS24, RPS26, RPS27L, RPS4Y1, RPS6, RPS6KA1, RPS6KA2, RPS7, RPS8, RPSA, RRAD, RRAGA, RRM1, RRM2, RRP12, RSPRY1, RTKN, RTN4IP1, S100A10, S100A6, S1PR1, S1PR4

Column: 41467_2018_5853_MOESM4_ESM.xlsx-2_558_DEG-Unnamed_45
Caption: were aligned, normalized, and analyzed with standard statistical methods. We found a total of **2**  Supplementary Data 1
Genes (43): SAE1, SAMD4B, SAMD9, SAMD9L, SAMHD1, SAMM50, SAT1, SAT2, SBDS, SC5D, SCAMP5, SCAPER, SCLT1, SCMH1, SCNM1, SCNN1B, SCPEP1, SCRN1, SCRN2, SDCCAG8, SDK2, SEC62, SELENOK, SELENOM, SELENON, SELENOW, SELL, SEMA4B, SEPTIN3, SEPTIN8, SERINC1, SERPINB6, SERPINB8, SERTAD3, SESN2, SESTD1, SETD6, SFXN3, SFXN5, SGK2, SGK3, SGO1, SH2D2A

Column: 41467_2018_5853_MOESM4_ESM.xlsx-2_558_DEG-Unnamed_46
Caption: were aligned, normalized, and analyzed with standard statistical methods. We found a total of **2**  Supplementary Data 1
Genes (45): MNMIP1, SH3BP1, SH3GLB2, SH3RF3, SH3TC1, SHC1, SHKBP1, SHMT1, SHPK, SHTN1, SIDT1, SIK1, SIM2, SIRT4, SKIC2, SLA, SLAMF6, SLC12A4, SLC12A6, SLC13A4, SLC13A5, SLC16A2, SLC16A4, SLC17A5, SLC1A2, SLC22A15, SLC22A17, SLC23A3, SLC25A14, SLC25A40, SLC25A42, SLC25A5, SLC26A11, SLC27A1, SLC2A10, SLC2A13, SLC2A3, SLC2A6, SLC2A9, SLC35C1, SLC35E3, SLC35F1, SLC37A1, SLC38A1, SLC38A4

Column: 41467_2018_5853_MOESM4_ESM.xlsx-2_558_DEG-Unnamed_47
Caption: were aligned, normalized, and analyzed with standard statistical methods. We found a total of **2**  Supplementary Data 1
Genes (37): SLC39A14, SLC39A8, SLC3A2, SLC43A3, SLC44A2, SLC46A1, SLC46A3, SLC47A1, SLC4A7, SLC50A1, SLC5A11, SLC6A6, SLC7A6, SLC8A1, SLC8A3, SLC9A8, SLX4, SMAP2, SMC2, SMC4, SMCHD1, SMOC1, SMPD1, SMPDL3B, SNAI3, SNRNP25, SNRNP70, SNRPA, SNRPB, SNRPB2, SNRPC, SNRPD3, SNRPF, SNRPG, SNRPN, SNURF, SNW1

Column: 41467_2018_5853_MOESM4_ESM.xlsx-2_558_DEG-Unnamed_48
Caption: were aligned, normalized, and analyzed with standard statistical methods. We found a total of **2**  Supplementary Data 1
Genes (42): SNX20, SNX32, SNX33, SNX5, SNX6, SOCS6, SORBS3, SORT1, SOX5, SOX7, SPA17, SPAG4, SPAG5, SPATA13, SPATA20, SPATA21, SPATA32, SPATS2L, SPDL1, SPG11, SPINT2, SPRED2, SPRYD3, SPRYD7, SPTAN1, SPTBN2, SPTLC3, SRC, SRD5A1, SREBF1, SREBF2, SRF, SRSF8, SSH3, SSRP1, SSTR2, ST14, ST3GAL6, ST6GALNAC6, STARD10, STARD13, STAU1

Column: 41467_2018_5853_MOESM4_ESM.xlsx-2_558_DEG-Unnamed_49
Caption: were aligned, normalized, and analyzed with standard statistical methods. We found a total of **2**  Supplementary Data 1
Genes (42): STK38, STK39, STK4, STOX2, STUM, STXBP1, STXBP6, SUCO, SUMO1, SUMO3, SUPT5H, SUZ12, SVIP, SWAP70, SYK, SYNGR1, SYPL1, SYTL1, TACO1, TACR1, TACR2, TADA2B, TAF11, TAF12, TAF1B, TAF3, TAF6, TAF7, TAGLN2, TALDO1, TANC1, TANK, TAOK3, TAP1, TARS3, TAS1R3, TAS2R13, TAS2R46, TAS2R5, TBC1D20, TBC1D30, TBC1D31

Column: 41467_2018_5853_MOESM4_ESM.xlsx-2_558_DEG-Unnamed_50
Caption: were aligned, normalized, and analyzed with standard statistical methods. We found a total of **2**  Supplementary Data 1
Genes (43): ELOC, FASTKD4, SLC9D1, TBC1D3L, TBCA, TBCB, TBCEL, TCEAL4, TCEANC, TCF25, TCHP, TCN2, TCTN1, TECR, TEF, TEKT3, TEP1, TFDP1, TFE3, TFRC, TGFBR3L, THAP3, THOC7, THOP1, TIMM10, TIMM8B, TIMP1, TINCR, TIPIN, TJP1, TKT, TLE1, TLE3, TLR7, TMBIM1, TMED3, TMED4, TMEM106B, TMEM107, TMEM109, TMEM128, TMEM131, TMEM141

Column: 41467_2018_5853_MOESM4_ESM.xlsx-2_558_DEG-Unnamed_51
Caption: were aligned, normalized, and analyzed with standard statistical methods. We found a total of **2**  Supplementary Data 1
Genes (45): DMAC1, LYSET, MACO1, PACC1, TLCD4, TMEM14A, TMEM14C, TMEM156, TMEM167B, TMEM175, TMEM176A, TMEM178B, TMEM185B, TMEM205, TMEM216, TMEM231, TMEM232, TMEM243, TMEM245, TMEM248, TMEM25, TMEM254, TMEM259, TMEM38A, TMEM50B, TMEM52B, TMEM59, TMEM81, TMEM87B, TMEM8B, TMOD3, TMPO, TMSB10, TMSB4X, TMX4, TNFAIP1, TNFAIP2, TNFAIP3, TNFRSF18, TNFRSF1B, TNFSF10, TNIP1, TOM1, TOMM7, TOP1MT

Column: 41467_2018_5853_MOESM4_ESM.xlsx-2_558_DEG-Unnamed_52
Caption: were aligned, normalized, and analyzed with standard statistical methods. We found a total of **2**  Supplementary Data 1
Genes (38): TOP3A, TOPBP1, TP53BP1, TPGS1, TPGS2, TPK1, TPM3, TPM4, TPRG1L, TRADD, TRAF3IP3, TRAPPC2B, TRAPPC6B, TRIB2, TRIM11, TRIM14, TRIM2, TRIM27, TRIM38, TRIM47, TRIM5, TRIM59, TRIM69, TRIOBP, TRIP10, TRMT112, TRMT2A, TRPC3, TRPV2, TRPV3, TSC22D3, TSEN34, TSHZ2, TSPAN14, TSPAN31, TSPOAP1, TSPYL2, TSR2

Column: 41467_2018_5853_MOESM4_ESM.xlsx-2_558_DEG-Unnamed_53
Caption: were aligned, normalized, and analyzed with standard statistical methods. We found a total of **2**  Supplementary Data 1
Genes (40): TSSC4, TSSK3, TSSK4, TTC13, TTC24, TTC28, TTC34, TTC36, TTC39A, TTC7B, TTI1, TTL, TTLL7, TUBB4A, TUBG2, TUFT1, TULP4, TXLNB, TYMP, UBASH3B, UBC, UBE2D4, UBE2N, UBE2QL1, UBE2V2, UBE2Z, UBLCP1, UCP2, UFM1, ULK3, UMPS, UNC13D, UNC93B1, UNK, UPF1, UPF3B, USP20, USP36, USP51, USP9Y

Column: 41467_2018_5853_MOESM4_ESM.xlsx-2_558_DEG-Unnamed_54
Caption: were aligned, normalized, and analyzed with standard statistical methods. We found a total of **2**  Supplementary Data 1
Genes (42): UTY, UVSSA, VAMP1, VAMP3, VAMP5, VAT1, VAV1, VAV3, VCAN, VDAC3, VEGFA, VEGFB, VPS13B, VRK1, VTI1A, VWA3A, VWA7, VWDE, WAS, WBP2, WDHD1, WDR12, WDR45, WDR53, WDR55, WDR6, WDR64, WDR76, WDR81, WEE1, WHRN, WIPF1, WNK2, WNT10A, WNT10B, XKR8, XPC, XPO1, XRCC5, YBX1, YES1, YIF1B

Column: 41467_2018_5853_MOESM4_ESM.xlsx-2_558_DEG-Unnamed_55
Caption: were aligned, normalized, and analyzed with standard statistical methods. We found a total of **2**  Supplementary Data 1
Genes (43): YIPF2, YKT6, YPEL5, YTHDF1, YWHAZ, YY2, ZAP70, ZBED4, ZBED8, ZBTB20, ZBTB39, ZBTB46, ZC3H11A, ZC3H12A, ZC3H12B, ZC3H12C, ZC3H14, ZCCHC24, ZCRB1, ZDHHC12, ZDHHC14, ZDHHC15, ZDHHC18, ZDHHC24, ZDHHC7, ZDHHC9, ZFAND4, ZFAND6, ZFP36L2, ZFP82, ZFPL1, ZFY, ZFYVE1, ZFYVE9, ZHX2, ZMYM5, ZMYND12, ZNF101, ZNF135, ZNF140, ZNF165, ZNF18, ZNF181

Column: 41467_2018_5853_MOESM4_ESM.xlsx-2_558_DEG-Unnamed_56
Caption: were aligned, normalized, and analyzed with standard statistical methods. We found a total of **2**  Supplementary Data 1
Genes (36): ZNF207, ZNF214, ZNF250, ZNF251, ZNF319, ZNF32, ZNF331, ZNF334, ZNF354C, ZNF415, ZNF443, ZNF497, ZNF512B, ZNF521, ZNF524, ZNF540, ZNF555, ZNF629, ZNF649, ZNF66, ZNF682, ZNF696, ZNF70, ZNF71, ZNF714, ZNF718, ZNF763, ZNF789, ZNF791, ZNF793, ZNF862, ZNF92, ZNHIT3, ZSWIM4, ZSWIM6, ZWILCH

Column: 41467_2018_5853_MOESM4_ESM.xlsx-4_426_potential_PPI-The_4_426_potential_protein-protein_Interactions_from_the_91_proteins_identified_in_the_MSC_secretome
Caption: were aligned, normalized, and analyzed with standard statistical methods. We found a total of **2**  Supplementary Data 1
Genes (45): A2M, A2ML1, A4GNT, AAK1, AANAT, AARS1, AASDHPPT, ABAT, ABCA1, ABCA13, ABCA6, ABCC2, ABCC3, ABCC9, ABCD3, ABCE1, ABCF1, ABCF3, ABHD15, ABHD16A, ABI1, ABI2, ABL1, ABL2, ABLIM1, ABRA, ACAA2, ACACA, ACADM, ACAN, ACD, ACE, ACHE, ACIN1, ACLY, ACO1, ACOT13, ACOT7, ACP1, ACP3, ACP5, ACSF2, ACSF3, ACSL4, ACSS1

Column: 41467_2018_5853_MOESM4_ESM.xlsx-4_426_potential_PPI-Unnamed_1
Caption: were aligned, normalized, and analyzed with standard statistical methods. We found a total of **2**  Supplementary Data 1
Genes (45): ACTA1, ACTA2, ACTB, ACTBL2, ACTC1, ACTG1, ACTG2, ACTN1, ACTN2, ACTN3, ACTN4, ACTR1B, ACTR2, ACTR3, ACTR6, ACVR2B, ADA, ADAM19, ADAM21, ADAM22, ADAM23, ADAM33, ADAMTS1, ADAMTS12, ADAMTS18, ADAMTS4, ADAMTS7, ADAMTSL2, ADAMTSL4, ADAR, ADARB1, ADCYAP1, ADD1, ADK, ADORA2A, ADORA3, ADRA2A, ADRA2B, ADRA2C, ADRB2, ADSL, ADSS1, AEBP2, AFF4, GRK2

Column: 41467_2018_5853_MOESM4_ESM.xlsx-4_426_potential_PPI-Unnamed_2
Caption: were aligned, normalized, and analyzed with standard statistical methods. We found a total of **2**  Supplementary Data 1
Genes (44): AGA, AGL, AGPAT3, AGR2, AGR3, AGRN, AGRP, AGT, AGTPBP1, AGTRAP, AHCY, AHCYL1, AHNAK, AHR, AHSA1, AHSG, AHSP, AICDA, AIFM1, AIMP2, AIPL1, AIRE, AJUBA, AK2, AK5, AKAP13, AKAP5, AKAP8, AKR1A1, AKR1B1, AKR1B10, AKR1B15, AKR1C1, AKR7A2, AKT1, AKT1S1, AKT2, ALB, ALDH1B1, ALDH2, ALDH4A1, ALDH6A1, ALDH7A1, ALDOA

Column: 41467_2018_5853_MOESM4_ESM.xlsx-4_426_potential_PPI-Unnamed_3
Caption: were aligned, normalized, and analyzed with standard statistical methods. We found a total of **2**  Supplementary Data 1
Genes (45): ALDOB, ALDOC, ALK, ALKBH3, ALOX5, ALOXE3, ALPP, AMBP, AMBRA1, AMFR, AMOT, AMOTL2, AMPD2, AMPD3, AMT, ANGEL2, ANGPTL2, ANGPTL4, ANK1, ANKMY2, ANKRD18A, ANKRD35, ANKRD36, ANKRD36B, ANKRD40, ANKRD55, ANLN, ANO3, ANP32B, ANP32E, ANTXR1, ANXA1, ANXA11, ANXA2, ANXA5, ANXA6, ANXA7, AOX1, AP1B1, AP1M2, AP2A1, AP2A2, AP2B1, CARF, CATSPERT

Column: 41467_2018_5853_MOESM4_ESM.xlsx-4_426_potential_PPI-Unnamed_4
Caption: were aligned, normalized, and analyzed with standard statistical methods. We found a total of **2**  Supplementary Data 1
Genes (45): AP2M1, AP3B1, AP3M1, AP4S1, APBB2, APBB3, APC, APCDD1, APCS, APEH, APEX1, APIP, APLP1, APOA1, APOA2, APOB, APOBEC3B, APOBEC3C, APOBEC3D, APOC1, APOC2, APOC3, APOD, APOE, APOF, APOH, APOL1, APOLD1, APP, APPBP2, APRT, AQR, AR, ARAF, ARF1, ARF3, ARF4, ARF5, ARF6, ARFGAP1, ARFIP1, ARG1, ARGLU1, ARHGAP21, NAXE

Column: 41467_2018_5853_MOESM4_ESM.xlsx-4_426_potential_PPI-Unnamed_5
Caption: were aligned, normalized, and analyzed with standard statistical methods. We found a total of **2**  Supplementary Data 1
Genes (45): ARHGAP23, ARHGEF1, ARHGEF12, ARHGEF16, ARHGEF2, ARID1B, ARID2, ARIH1, ARL15, ARL2, ARL4D, ARL6IP1, ARL8A, ARL8B, ARMC1, ARMC6, ARMC9, ARMCX2, ARNT, ARPC1B, ARPC2, ARPC3, ARPC4, ARPC5, ARRB1, ARRB2, ARSI, ARX, ASAH1, ASB12, ASB14, ASB15, ASB16, ASB17, ASB2, ASB4, ASB7, ASB9, ASCC1, ASCC2, ASCC3, ASCL2, ASF1B, ASGR1, ASGR2

Column: 41467_2018_5853_MOESM4_ESM.xlsx-4_426_potential_PPI-Unnamed_6
Caption: were aligned, normalized, and analyzed with standard statistical methods. We found a total of **2**  Supplementary Data 1
Genes (45): ASNS, ASPM, ASPRV1, ASPSCR1, ASS1, ASTL, ATAD3A, ATF1, ATF2, ATF3, ATF6, ATF7IP, ATG5, ATG9A, ATIC, ATL2, ATL3, ATM, ATN1, ATOH1, ATOX1, ATP13A2, ATP1A1, ATP1B3, ATP2A2, ATP2B2, ATP4A, ATP5F1A, ATP5F1B, ATP5F1C, ATP5PB, ATP5PF, ATP6AP1, ATP6AP2, ATP6V0A1, ATP6V0D1, ATP6V1A, ATP6V1B1, ATP6V1B2, ATP6V1C1, ATP6V1C2, ATP6V1H, ATRX, DMAC2L, GET3

Column: 41467_2018_5853_MOESM4_ESM.xlsx-4_426_potential_PPI-Unnamed_7
Caption: were aligned, normalized, and analyzed with standard statistical methods. We found a total of **2**  Supplementary Data 1
Genes (44): ATXN1, ATXN10, ATXN3, ATXN7, AUP1, AURKA, AURKB, AVP, AZGP1, AZU1, B2M, B3GALT2, B3GNT4, B4GALT1, B4GALT4, B4GALT7, BACC1, BAD, BAG1, BAG2, BAG3, BAG4, BAG5, BAG6, BAIAP2, BAK1, BANK1, BAP1, BARD1, BASP1, BAX, BBS1, BBS4, BCAP31, BCAR1, BCAS2, BCAS3, BCAT1, BCAT2, BCCIP, BCL2L1, BCL2L13, BCL6, BCL7A

Column: 41467_2018_5853_MOESM4_ESM.xlsx-4_426_potential_PPI-Unnamed_8
Caption: were aligned, normalized, and analyzed with standard statistical methods. We found a total of **2**  Supplementary Data 1
Genes (45): BCL7B, BCL7C, BCOR, BCR, BDNF, BDP1, BFSP1, BGN, BHLHE40, BID, BIN1, BIRC6, BLK, BLNK, BLVRA, BMI1, BMP1, BMP2, BMP2K, BMP4, BMP7, BMPR1A, BMPR2, BPGM, BPHL, BPNT1, BRAF, BRAP, BRCA1, BRD1, BRD2, BRD3, BRD4, BRF2, BRMS1, BSG, BSPRY, BTBD2, BTD, BTK, BTN2A1, BTRC, BUB1B, BUB3, BZW1

Column: 41467_2018_5853_MOESM4_ESM.xlsx-4_426_potential_PPI-Unnamed_9
Caption: were aligned, normalized, and analyzed with standard statistical methods. We found a total of **2**  Supplementary Data 1
Genes (43): BKGD, BRME1, BROX, BZW2, C11orf58, C12orf57, C1QA, C1QB, C1QBP, C1QC, C1QTNF2, C1QTNF9, C1RL, C1S, C1orf174, C1orf94, C2, DDIAS, DNAAF2, EDRF1, ERG28, ETFBKMT, GID8, HID1, HIKESHI, HYPK, KPLCE, METTL21C, METTL22, MTNAP1, MYG1, NDUFAF8, PROSER2, RIOX1, RTRAF, SAXO5, SPRTN, SZRD1, TEPSIN, TMEM253, TMEM263, TPGS2, TRMT1L

Column: 41467_2018_5853_MOESM4_ESM.xlsx-4_426_potential_PPI-Unnamed_10
Caption: were aligned, normalized, and analyzed with standard statistical methods. We found a total of **2**  Supplementary Data 1
Genes (44): ABHD18, C20orf96, C3, C3AR1, C4A, C4BPA, C5, C6, C7, C8A, C8orf33, C9, CA2, CA8, CACNA1A, CACNA1S, CACNG3, CACNG4, CACYBP, CAD, CALCR, CALML3, CALML5, CALR, CALU, CAMK1, CAMK2A, CAMK2B, CAMKMT, CFAP298, CIMIP4, CIMIP5, EOGT, GINM1, HMCES, ILRUN, MRGBP, PIERCE1, RMP64, RTCB, SIMC1, SSMEM1, TANGO2, TYW5

Column: 41467_2018_5853_MOESM4_ESM.xlsx-4_426_potential_PPI-Unnamed_11
Caption: were aligned, normalized, and analyzed with standard statistical methods. We found a total of **2**  Supplementary Data 1
Genes (45): CAMK2D, CAMK2G, CAMK4, CAMKV, CAND1, CANX, CAP1, CAP2, CAPG, CAPN1, CAPN2, CAPN6, CAPNS1, CAPRIN1, CAPZA1, CAPZA2, CAPZB, CARM1, CARS1, CASK, CASP12, CASP14, CASP3, CASP4, CASP6, CASP7, CASP8, CASP9, CAT, CATSPER4, CAV1, CAV3, CBFB, CBL, CBLL1, CBS, CBX1, CBX2, CBX3, CBX4, CBX5, CBX6, KNL1, NAXD, ZNG1A

Column: 41467_2018_5853_MOESM4_ESM.xlsx-4_426_potential_PPI-Unnamed_12
Caption: were aligned, normalized, and analyzed with standard statistical methods. We found a total of **2**  Supplementary Data 1
Genes (45): CBX8, CBY1, CC2D1B, CCDC117, CCDC148, CCDC22, CCDC57, CCDC8, CCDC89, CCL11, CCL5, CCNB1, CCND1, CCND3, CCNE1, CCNI, CCNI2, CCNJ, CCNJL, CCNT1, CCR10, CCR5, CCT2, CCT3, CCT4, CCT5, CCT6A, CCT6B, CCT7, CCT8, CD14, CD177, CD1B, CD200R1, CD207, CD247, CD36, CD4, CD40, CD40LG, CD44, CD46, CD47, CD55, CENATAC

Column: 41467_2018_5853_MOESM4_ESM.xlsx-4_426_potential_PPI-Unnamed_13
Caption: were aligned, normalized, and analyzed with standard statistical methods. We found a total of **2**  Supplementary Data 1
Genes (44): CD59, CD63, CD74, CD79A, CD81, CD9, CD93, CD99, CDC20, CDC25A, CDC25B, CDC25C, CDC37, CDC40, CDC42, CDC42SE1, CDC5L, CDC73, CDCA5, CDCA7, CDCP1, CDH1, CDH5, CDK1, CDK10, CDK11A, CDK11B, CDK13, CDK15, CDK16, CDK17, CDK18, CDK2, CDK20, CDK2AP2, CDK3, CDK4, CDK5, CDK5R2, CDK5RAP3, CDK7, CDK9, CDKL3, CDKN1A

Column: 41467_2018_5853_MOESM4_ESM.xlsx-4_426_potential_PPI-Unnamed_14
Caption: were aligned, normalized, and analyzed with standard statistical methods. We found a total of **2**  Supplementary Data 1
Genes (44): CDKN1B, CDKN2A, CDKN2AIP, CEACAM21, CEBPA, CEL, CELA1, CELA3A, CENPA, CENPC, CEP170, CEP192, CEP250, CEP290, CEP57, CEP70, CEP72, CEP76, CER1, CES3, CETP, CFB, CFD, CFH, CFHR3, CFHR4, CFHR5, CFI, CFL1, CFL2, CFLAR, CFP, CFTR, CGN, CGNL1, CHAF1A, CHD1, CHD1L, CHD3, CHEK1, CHEK2, CHERP, CPAP, HDHD5

Column: 41467_2018_5853_MOESM4_ESM.xlsx-4_426_potential_PPI-Unnamed_15
Caption: were aligned, normalized, and analyzed with standard statistical methods. We found a total of **2**  Supplementary Data 1
Genes (43): CHFR, CHGA, CHI3L1, CHMP4A, CHORDC1, CHRNA9, CHST15, CHST8, CHTOP, CHUK, CIAO1, CIC, CIRBP, CISD2, CITED1, CKAP5, CKB, CKLF, CKS1B, CKS2, CLCN5, CLCN7, CLDN4, CLEC18A, CLEC2D, CLEC3B, CLEC4G, CLEC7A, CLIC1, CLIC2, CLIC3, CLIC4, CLIC5, CLIP1, CLK1, CLK3, CLNS1A, CLTA, CLTB, CLTC, CLTCL1, CLU, CMPK1

Column: 41467_2018_5853_MOESM4_ESM.xlsx-4_426_potential_PPI-Unnamed_16
Caption: were aligned, normalized, and analyzed with standard statistical methods. We found a total of **2**  Supplementary Data 1
Genes (45): CMTM3, CMTM5, CNDP1, CNDP2, CNN1, CNN2, CNN3, CNOT1, CNOT8, CNTNAP3B, CNTRL, COBL, COCH, COIL, COL11A1, COL13A1, COL14A1, COL17A1, COL18A1, COL1A1, COL1A2, COL2A1, COL3A1, COL4A1, COL4A2, COL4A3, COL4A4, COL4A5, COL4A6, COL5A1, COL5A2, COL5A3, COL6A1, COL6A2, COL6A3, COL7A1, COL8A1, COL8A2, COL9A1, COLEC11, COLQ, COMMD1, COMP, COMT, COPB1

Column: 41467_2018_5853_MOESM4_ESM.xlsx-4_426_potential_PPI-Unnamed_17
Caption: were aligned, normalized, and analyzed with standard statistical methods. We found a total of **2**  Supplementary Data 1
Genes (45): COPB2, COPE, COPG1, COPS4, COPS5, COPS6, COPS7B, COPS8, CORO1A, CORO1B, CORO1C, CORO2B, CORO7, COTL1, COX17, COX4I1, CP, CPA2, CPA5, CPB2, CPLX1, CPLX4, CPM, CPN1, CPNE1, CPNE2, CPNE4, CPS1, CPSF2, CPSF6, CPSF7, CPT1A, CR1, CR2, CRCT1, CREB1, CRELD2, CRIP1, CRIPT, CRK, CRKL, CRLF1, CRMP1, MT-CO1, MT-CO2

Column: 41467_2018_5853_MOESM4_ESM.xlsx-4_426_potential_PPI-Unnamed_18
Caption: were aligned, normalized, and analyzed with standard statistical methods. We found a total of **2**  Supplementary Data 1
Genes (45): CCN2, CRP, CRTAC1, CRTC2, CRTC3, CRX, CRY1, CRY2, CRYAB, CRYBA4, CRYZ, CSDE1, CSE1L, CSF2, CSF2RB, CSK, CSN1S1, CSNK1A1, CSNK1D, CSNK1E, CSNK1G3, CSNK2A1, CSNK2A2, CSNK2B, CSRP1, CST3, CST6, CST7, CSTF1, CSTF3, CTBP1, CTDSPL, CTH, CTNNA1, CTNNA3, CTNNB1, CTNNBL1, CTPS1, CTPS2, CTR9, CTRB1, CTSA, CTSB, CTSC, YBX3

Column: 41467_2018_5853_MOESM4_ESM.xlsx-4_426_potential_PPI-Unnamed_19
Caption: were aligned, normalized, and analyzed with standard statistical methods. We found a total of **2**  Supplementary Data 1
Genes (45): CCN1, CELF2, CTSD, CTSE, CTSG, CTSH, CTSK, CTSL, CUBN, CUL1, CUL2, CUL3, CUL4A, CUL4B, CUL5, CUL7, CWC15, CWC27, CWF19L2, CXCL12, CXCL2, CXCR4, CYB5B, CYB5R3, CYBB, CYC1, CYCS, CYFIP1, CYFIP2, CYP11A1, CYP19A1, CYP1A1, CYP2C18, CYP2C8, CYP2S1, CYP3A4, CYP8B1, DAAM1, DAB2, DACT1, DAG1, DAP3, EOLA1, STEEP1, TXLNG

Column: 41467_2018_5853_MOESM4_ESM.xlsx-4_426_potential_PPI-Unnamed_20
Caption: were aligned, normalized, and analyzed with standard statistical methods. We found a total of **2**  Supplementary Data 1
Genes (44): DAPK1, DARS1, DARS2, DAXX, DAZAP1, DBN1, DBNL, DCAF15, DCAF4, DCAF5, DCAF7, DCD, DCDC2B, DCK, DCLK2, DCLRE1B, DCN, DCP1A, DCP2, DCPS, DCT, DCTN1, DCTN2, DCUN1D1, DCX, DDAH2, DDB2, DDIT3, DDIT4, DDOST, DDR1, DDR2, DDX1, DDX17, DDX18, DDX19B, DDX21, DDX23, DDX24, DDX28, DDX31, DDX39B, DDX3X, DDX3Y

Column: 41467_2018_5853_MOESM4_ESM.xlsx-4_426_potential_PPI-Unnamed_21
Caption: were aligned, normalized, and analyzed with standard statistical methods. We found a total of **2**  Supplementary Data 1
Genes (44): DDX41, DDX46, DDX47, DDX5, DDX6, DECR1, DEDD, DEFA6, DEFB1, DEFB121, DEK, DENND2D, DENND4A, DERL1, DES, DET1, DEXI, DFFA, DFFB, DGAT1, DGCR8, DGUOK, DHFR, DHFR2, DHH, DHODH, DHPS, DHRS11, DHRS2, DHX15, DHX30, DHX36, DHX57, DHX8, DHX9, DIABLO, DIAPH1, DIAPH3, DIMT1, DIP2A, DIS3L2, DISC1, DKC1, ESS2

Column: 41467_2018_5853_MOESM4_ESM.xlsx-4_426_potential_PPI-Unnamed_22
Caption: were aligned, normalized, and analyzed with standard statistical methods. We found a total of **2**  Supplementary Data 1
Genes (45): DKK1, DKK3, DKKL1, DLD, DLGAP5, DLST, DMAP1, DMC1, DMD, DMKN, DMP1, DNAJA1, DNAJA2, DNAJA3, DNAJA4, DNAJB1, DNAJB11, DNAJB12, DNAJB14, DNAJB2, DNAJB4, DNAJB6, DNAJB9, DNAJC1, DNAJC10, DNAJC13, DNAJC17, DNAJC19, DNAJC2, DNAJC3, DNAJC5, DNAJC7, DNAJC8, DNAJC9, DNALI1, DNASE1, DNASE1L2, DNASE2B, DNM1L, DNM2, DNM3, DNMT1, DNPEP, DNTT, DNTTIP2

Column: 41467_2018_5853_MOESM4_ESM.xlsx-4_426_potential_PPI-Unnamed_23
Caption: were aligned, normalized, and analyzed with standard statistical methods. We found a total of **2**  Supplementary Data 1
Genes (43): DOCK5, DOCK7, DOHH, DPEP3, DPH1, DPH2, DPH5, DPP3, DPP8, DPPA4, DPYD, DPYSL2, DPYSL5, DRG1, DRG2, DRP2, DSEL, DSG1, DSP, DSTN, DTL, DTNA, DTNB, DUS3L, DUSP10, DUSP11, DUSP12, DUSP19, DUSP2, DUSP26, DUSP28, DUSP4, DUSP7, DUSP9, DUT, DUX4, DVL2, DYNC1H1, DYNLL1, DYNLT1, DYRK2, DYSF, DZIP3

Column: 41467_2018_5853_MOESM4_ESM.xlsx-4_426_potential_PPI-Unnamed_24
Caption: were aligned, normalized, and analyzed with standard statistical methods. We found a total of **2**  Supplementary Data 1
Genes (45): AGO1, AGO2, AGO3, AGO4, E2F3, E2F4, EBNA1BP2, EBP, ECH1, ECHS1, ECI1, ECM1, ECSIT, ECT2, EDC3, EDC4, EED, EEF1A1, EEF1A2, EEF1B2, EEF1D, EEF1G, EEF2, EEF2K, EFEMP1, EFNB3, EFTUD2, EGF, EGFL6, EGFL7, EGFR, EGLN2, EGLN3, EHD2, EHD4, EHHADH, EHMT2, EID1, EIF1B, EIF2AK2, EIF2AK3, EIF2B1, EIF2B2, EIF2B3, MICU2

Column: 41467_2018_5853_MOESM4_ESM.xlsx-4_426_potential_PPI-Unnamed_25
Caption: were aligned, normalized, and analyzed with standard statistical methods. We found a total of **2**  Supplementary Data 1
Genes (45): EIF2S1, EIF2S2, EIF2S3, EIF3A, EIF3B, EIF3C, EIF3D, EIF3E, EIF3F, EIF3G, EIF3H, EIF3I, EIF3J, EIF3K, EIF3L, EIF3M, EIF4A1, EIF4A2, EIF4A3, EIF4B, EIF4E, EIF4E2, EIF4E3, EIF4EBP1, EIF4G1, EIF4G2, EIF4G3, EIF4H, EIF5, EIF5A, EIF5A2, EIF5AL1, EIF5B, EIF6, ELAC2, ELANE, ELAVL1, ELAVL3, ELN, EMC1, EMD, EMG1, EML1, EML4, ENC1

Column: 41467_2018_5853_MOESM4_ESM.xlsx-4_426_potential_PPI-Unnamed_26
Caption: were aligned, normalized, and analyzed with standard statistical methods. We found a total of **2**  Supplementary Data 1
Genes (45): DMTN, ENDOD1, ENDOG, ENO1, ENO2, ENO3, EP300, EPAS1, EPB41, EPB41L1, EPB41L2, EPB41L3, EPB41L4B, EPB42, EPC1, EPHA1, EPHA2, EPHA4, EPHA7, EPM2A, EPM2AIP1, EPN1, EPN2, EPPK1, EPRS1, EPS15, ERAL1, ERAP1, ERBB2, ERBB3, ERBB4, ERCC6, ERCC6L, ERF, ERG, ERH, ERLEC1, ERLIN2, ERN1, ERP29, ERP44, ERRFI1, ESD, ESR1, ESR2

Column: 41467_2018_5853_MOESM4_ESM.xlsx-4_426_potential_PPI-Unnamed_27
Caption: were aligned, normalized, and analyzed with standard statistical methods. We found a total of **2**  Supplementary Data 1
Genes (45): EEF1AKMT3, ESRRB, ESYT1, ESYT2, ETFA, EVI5L, EWSR1, EXO1, EXOC3L2, EXOSC1, EXOSC4, EXOSC5, EXOSC8, EZH2, EZR, F10, F11, F12, F13A1, F13B, F2, F2R, F2RL1, F2RL2, F2RL3, F3, F5, F8, F9, FABP3, FABP4, FABP5, FABP7, FAF1, FAF2, FAH, FAHD1, FAHD2B, FAM107A, FAM114A1, FAM120A, FAM120C, HYCC1, SIRAL1, TCAF2

Column: 41467_2018_5853_MOESM4_ESM.xlsx-4_426_potential_PPI-Unnamed_28
Caption: were aligned, normalized, and analyzed with standard statistical methods. We found a total of **2**  Supplementary Data 1
Genes (43): ABITRAM, EEF2KMT, ENTREP1, ENTREP3, FAM13B, FAM163A, FAM169A, FAM171B, FAM187B, FAM20A, FAM20C, FAM53C, FAM9B, FAN1, FANCA, FANCC, FARP2, FARS2, FARSA, FARSB, FASLG, FASN, FASTKD2, FASTKD3, FAT4, FAU, FBF1, FBL, FBLN1, MIGA2, MIMS1, PRXL2B, RETREG2, RETREG3, RIPOR2, RMDN3, RTL8C, SACK1C, SHLD2, STRIP1, TAFA3, TAFA4, TSLIG3B

Column: 41467_2018_5853_MOESM4_ESM.xlsx-4_426_potential_PPI-Unnamed_29
Caption: were aligned, normalized, and analyzed with standard statistical methods. We found a total of **2**  Supplementary Data 1
Genes (45): FBLN2, FBLN7, FBN1, FBN2, FBN3, FBP1, FBXL12, FBXL14, FBXL19, FBXL5, FBXO15, FBXO17, FBXO25, FBXO34, FBXO40, FBXO5, FBXO6, FBXO7, FBXO9, FBXW11, FBXW4, FBXW7, FCER1A, FCGR1A, FCGRT, FCHSD2, FCN1, FCRL3, FDFT1, FDPS, FDXR, FECH, FEN1, FERMT2, FERMT3, FGA, FGB, FGF1, FGF10, FGF13, FGF2, FGF3, FGF7, FGFBP1, FGFR1

Column: 41467_2018_5853_MOESM4_ESM.xlsx-4_426_potential_PPI-Unnamed_30
Caption: were aligned, normalized, and analyzed with standard statistical methods. We found a total of **2**  Supplementary Data 1
Genes (44): CEP43, FGFR2, FGFR3, FGFRL1, FGG, FGL1, FH, FHIT, FHL1, FHL3, FHOD1, FIP1L1, FIS1, FKBP14, FKBP1A, FKBP1B, FKBP2, FKBP4, FKBP6, FKBP7, FKBP9, FKBPL, FLG, FLG2, FLII, FLNA, FLNB, FLNC, FLOT1, FLOT2, FLT1, FLT4, FLYWCH2, FMNL1, FN1, FN3KRP, FNBP1, FNIP1, FOXC1, FOXK1, FOXO1, FOXO3, FOXO4, FOXP3
